Gene lists read by software from the paper's tables and supplementary files (Rummagene). Names were converted to human gene symbols, whatever the organism studied; row order is not kept.

Genes (53): MAPK1, MAPK10, RAF1, KRAS, SHC1, RASA1, PIK3CG, AKT1, MAP3K1, MAP2K1, MAP3K7, POP4, PRKCA, RAC1, RIN1, MAP2K2, MAP3K4, SOS2, RALBP1, GSK3B, MKNK1, MAPK9, RASA2, MAPK8, SOS1, AKT2, RPS6KA2, RALA, PIK3CA, PLK3, PDPK1, RPS6KA5, PTK2B, MAPK7, PTK2, PTEN, RPS6KA4, BRAF, MAPK3, RALGDS, MKNK2, SRC, MAPK14, MAP3K2, RAP1A, ARAF, MTOR, RHOA, MAP2K7, GRB2, PRKACA, STAT3, PAK1
Column: ol-14-05-5980.nxml--Gene_abbreviation
Caption: mitogen-activated protein kinase 8, MKNK1 and son of sevenless, Drosophila, homolog 2 (SOS2; P<0.05; **Table IV**)  Downregulation of KRAS pathway genes in PDAC KRAS-mutated tumors compared with cases with wild-type KRASBRAFMAP3K4MAPK8MKNK1SOS2

Genes (5): MAPK8, MAP3K4, MKNK1, BRAF, SOS2
Column: ol-14-05-5980.nxml--Gene

Paper: PMC5661609
